Paper: PMC5670203
Gene lists read by software from the paper's tables and supplementary files (Rummagene). Names were converted to human gene symbols, whatever the organism studied; row order is not kept.

Column: 41467_2017_1251_MOESM5_ESM.xlsx-differential_expressed_BCL6_tar-gene_id
Caption: associated with UV-ChIP-seq and 10,560 in the vicinity of FA ChIP-seq peaks (Supplementary Data 1)4**2**  Supplementary Data 2
Genes (711): ABCB10 ABCB6 ABCG1 ABHD17B ABI3 ABRACL ACP1 ACSL6 ACVR2B ADCY4 ADRB2 ADSS2 ADTRP AEBP1 ALG2 AMER1 ANKLE1 ANKRD34A ANO6 ANXA5 ANXA7 AOX1 APEX1 APH1B ARAF ARF5 ARFIP2 ARHGAP1 ARHGAP15 ARHGDIB ARHGEF12 ARHGEF3 ARID2 ARID3A ARID5B ARL13B ARL4C ARPP21 ARRDC3 ARTN ASNS ATAD2 ATF1 ATG9A ATP2B4 ATP6V1G1 AURKB B2M B3GALNT1 B3GNT2 BABAM1 BATF BATF3 BET1 BEX2 BICRAL BLZF1 BMP3 BNIP3L BRD1 BRD10 C16orf46 C19orf38 C21orf58 C22orf42 C2CD4C C9orf40 CA8 CACNA2D4 CALML6 CALR CAMKK2 CAMTA1 CAPG CAPN5 CARD10 CARD11 CARD8 CASD1 CBFA2T3 CBR1 CCDC110 CCDC146 CCDC71L CCM2 CCN1 CCT4 CD180 CD1C CD40 CD44 CDC14A CDHR3 CDK18 CDK2AP2 CDKN1B CDPF1 CDYL CEACAM1 CELF2 CENPA CENPQ CEP126 CEP135 CEP152 CEP19 CEP57 CEP70 CERK CERS4 CETN2 CHCHD10 CHCHD4 CHD2 CHGB CHI3L2 CHL1 CHMP2A CHRNA6 CHST2 CIP2A CITED2 CKS1B CLDND1 CLOCK CMC2 CNEP1R1 CNR1 CNR2 COA6 COLEC11 COMMD2 CORO2B COX5B CPLX1 CREBL2 CRELD2 CRIP3 CRYBA4 CRYBB1 CSPG5 CSTF1 CSTF2 CSTF3 CTSH CTSV CTTN CTU1 CUL1 CYRIB DBF4B DCAF12 DCAF4L1 DCPH1 DCTN4 DDX24 DEF8 DENND5A DESI1 DHCR7 DHDH DHX40 DIP2C DLL3 DLX3 DNAJC12 DOCK7 DPH2 DPH5 DPY19L1 DPYSL2 DRC8 DTX1 DTX3L DUSP22 DUSP5 DUSP6 DYNC1I1 DYNC2H1 DYRK3 E2F3 EEF1A2 EFHD1 EFNA5 EID2 ELK3 EMP3 ENPEP ENPP3 EPM2AIP1 ERCC8 ETHE1 EVI2A EVI2B EXTL2 F2RL3 FAM117B FAM161A FAM180B FAM194C FAM217B FAM221A FAM43A FAM9B FANCE FASTKD2 FBP2 FBXO43 FBXO44 FBXO5 FBXW10B FCRLB FDPS FDX1 FDXR FERMT2 FMOD FOLR2 FOXO4 FRAT2 FRG2B FSCN3 FTCDNL1 FZD1 GADD45A GBP1 GBP3 GBP7 GCSH GDF11 GMFG GMPS GNG11 GNG2 GNG4 GNGT2 GNL3L GNPTG GPC4 GPI GPM6A GPR160 GPR19 GPR63 GPSM2 GRB7 GRN GTF2A1 H1-1 H1-10 H2AC11 H2BC3 HACE1 HCK HDAC11 HDAC9 HDHD2 HDIP1 HELB HERC4 HES1 HEXIM1 HID1 HIVEP2 HIVEP3 HK2 HMCES HMGB2 HPD HSD17B13 HSD3B7 HSDL1 HTRA3 HYAL3 HYCC1 IER3IP1 IFI44 IFNGR1 IFNGR2 IFNW1 IFRD1 IFRD2 IKZF3 IL15 IL16 IL1B IL21R IL24 IL2RG IL40 ILDR1 INTS6L IRAG2 IRF2BP1 IRF4 ITGA4 ITGB1 JADE1 JADE3 JMJD1C JUN KBTBD2 KBTBD7 KCTD20 KIAA1549L KICS2 KIF21B KIF26B KIF3B KLF10 KLF2 KLHL20 KLHL5 KLRC1 KLRC2 KLRC3 KLRC4 KLRC4-KLRK1 KLRK1 KRTCAP2 KSR1 LAIR1 LASP1 LAX1 LCLAT1 LDLRAD3 LDLRAD4 LIMK1 LIMS1 LIPG LLGL2 LMF1 LMNB1 LMO2 LMO4 LMTK2 LPAR4 LPIN1 LRRC14B LRRC61 LRRFIP1 LRRN3 LSM3 LSM6 LSMEM1 LY9 LYPD6B LYSMD3 MACROD2 MAD2L2 MAFB MAJIN MAN1A1 MAP2 MAP3K1 MAP3K8 MAP6D1 MAP7 MAPK8 MARCHF8 MARVELD2 MAT2B MCIDAS MCL1 MCM8 MDH2 MEAF6 MEX3C MFSD1 MMGT1 MND1 MORN3 MOSPD1 MPC1 MRPL24 MRPL4 MRPL42 MSRA MTMR12 MTMR6 MUC1 MX1 MYBPC2 MYC MYH9 MYORG MYPOP MZT1 N4BP2 NAPEPLD NBPF9 NCOA7 NECTIN1 NEIL1 NEK7 NETO2 NFIB NFKBID NIPA2 NLK NLRP4 NMB NMRAL1 NOL4 NOXA1 NPHP3 NQO1 NR4A2 NRN1 NSDHL NSMF NSUN5 NUDT4 NUMBL NUP58 NYNRIN OAS1 OAT OR13A1 ORC5 OTUD1 OXER1 P2RX5 P2RY10 PALM2AKAP2 PAN3 PARL PARP11 PARP14 PARP15 PARP8 PARVG PATJ PBX3 PBXIP1 PCBD1 PCDH9 PCGF6 PCP4L1 PDCD2L PDE12 PDE4B PDE9A PEDS1 PELI2 PFDN4 PFKFB3 PFKL PGAM5 PGBD1 PGGHG PHACTR1 PHF19 PHTF2 PHYH PITPNC1 PKIG PKP4 PLA2G15 PLAA PLCH1 PLCXD2 PLEKHG4B PLEKHH3 PLXND1 PNP PNRC1 PODXL2 POGLUT3 POU2AF3 POU2F1 PPARGC1B PPDPF PPIF PPP1R15A PPP1R26 PPP4R1 PPP4R3A PRAME PRDX5 PRKCA PRKCH PRR14L PRSS27 PSAT1 PSMD14 PTBP2 PTPN2 PUS7 PXMP2 QPRT R3HDM4 RABGAP1L RAD23A RAD54L RANGRF RASGRP2 RASL10A RASSF6 RBM47 RCAN2 RCSD1 RFLNB RGS20 RIN2 RIOX2 RIPK3 RIPOR2 RMI2 RNASEL RNF130 RNF2 RNFT2 RNH1 RP2 RPA2 RPIA RPL10A RPL12 RPL22L1 RPL36AL RTKN2 RTN3 RUNDC3B S100Z S1PR3 S1PR4 SAC3D1 SAMD9L SAMSN1 SATB2 SAXO5 SCAND1 SCCPDH SCG5 SCML2 SCML4 SEC61B SEM1 SEMA4F SERINC2 SETD1B SF3A1 SGK1 SIN3A SLA SLAMF6 SLC14A1 SLC14A2 SLC16A13 SLC25A24 SLC25A33 SLC2A8 SLC35D1 SLC35F6 SLC38A2 SLC5A6 SLFN11 SLFN5 SLMAP SMAD7 SMARCB1 SMARCC1 SMKR1 SMPD2 SNAI1 SNAI2 SNRPB2 SNX12 SNX3 SNX9 SOX4 SOX8 SP100 SP4 SPATA17 SPDL1 SPEF2 SPIRE2 SPMIP4 SPMIP7 SPN SPON2 SPRY1 SPTBN1 SPTLC1 SPTLC3 SSB SSX2IP ST6GAL1 STAMBPL1 STARD9 STIL STMN3 STOX1 STOX2 STT3B SWAP70 SYNGR2 TAB2 TAF1 TAF3 TAGAP TAX1BP3 TBC1D2 TBCB TBX6 TCEAL8 TCF12 TCL1A TEAD3 TEC TENT4A TET3 TEX29 TFPI2 TG TGFBR1 TGFBR2 TGOLN2 THAP8 TICAM1 TIPIN TLNRD1 TLR9 TMEM134 TMEM156 TMEM33 TMEM65 TMEM97 TMPRSS15 TMSB10 TNFAIP8 TNS1 TOMM40L TP63 TPH1 TPM4 TRAM1 TREML2 TRIM16 TRIM34 TRIM6 TRIM6-TRIM34 TRIM69 TRPS1 TSC22D1 TSEN34 TSPAN13 TTC39C TTF1 TUBG1 TWF2 TXNDC16 UBAP1 UBB UBE2D3 UBE2M UBE2V1 UBE2Z UCHL1 UIMC1 ULBP3 UMODL1 UROS UTP14A UTRN VPREB3 WASF1 WDFY1 WDR62 WNK2 YBX1 YPEL3 ZBP1 ZBTB18 ZBTB42 ZBTB7A ZC2HC1A ZC3HAV1L ZCCHC17 ZFP36 ZFP36L2 ZFP69 ZHX2 ZKSCAN3 ZKSCAN4 ZMIZ2 ZMYND11 ZNF184 ZNF215 ZNF24 ZNF26 ZNF358 ZNF367 ZNF436 ZNF442 ZNF445 ZNF485 ZNF521 ZNF569 ZNF608 ZNF706 ZNF76 ZNF800 ZNF837 ZNHIT6 ZNRF2 ZSCAN31 ZSCAN9 ZWINT

Column: 41467_2017_1251_MOESM5_ESM.xlsx-differential_expressed_BCL6_tar-ensembl_gene_id
Caption: associated with UV-ChIP-seq and 10,560 in the vicinity of FA ChIP-seq peaks (Supplementary Data 1)4**2**  Supplementary Data 2
Genes (685): ABCB10 ABCB6 ABCG1 ABI3 ABRACL ACP1 ACSL6 ACVR2B ADCY4 ADRB2 ADSS2 ADTRP AEBP1 ALG2 ANKLE1 ANO6 ANXA5 ANXA7 AOX1 APEX1 APH1B ARAF ARF5 ARFIP2 ARHGAP1 ARHGAP15 ARHGDIB ARHGEF12 ARHGEF3 ARID2 ARID3A ARID5B ARL13B ARL4C ARPP21 ARRDC3 ARTN ASNS ATAD2 ATF1 ATG9A ATP2B4 ATP6V1G1 AURKB B2M B3GALNT1 B3GNT2 BABAM1 BATF BATF3 BET1 BEX2 BLZF1 BMP3 BNIP3L BRD1 BRD10 C16orf46 C19orf38 C21orf58 C22orf42 C2CD4C C9orf40 CA8 CACNA2D4 CALML6 CALR CAMKK2 CAMTA1 CAPG CAPN5 CARD10 CARD11 CARD8 CASD1 CBFA2T3 CBR1 CCDC110 CCDC146 CCDC71L CCM2 CCN1 CCT4 CD180 CD1C CD40 CD44 CDC14A CDHR3 CDK18 CDK2AP2 CDKN1B CDPF1 CDYL CEACAM1 CELF2 CENPA CENPQ CEP126 CEP135 CEP152 CEP19 CEP57 CEP70 CERK CERS4 CETN2 CHCHD10 CHCHD4 CHD2 CHGB CHI3L2 CHL1 CHMP2A CHRNA6 CHST2 CIP2A CITED2 CKS1B CLDND1 CLOCK CMC2 CNEP1R1 CNR1 CNR2 COLEC11 COMMD2 CORO2B COX5B CPLX1 CREBL2 CRELD2 CRIP3 CRYBA4 CRYBB1 CSPG5 CSTF1 CSTF2 CSTF3 CTSH CTTN CTU1 CUL1 CYRIB DBF4B DCAF12 DCAF4L1 DCPH1 DCTN4 DDX24 DEF8 DENND5A DESI1 DHCR7 DHDH DHX40 DIP2C DLL3 DLX3 DNAJC12 DOCK7 DPH2 DPH5 DPY19L1 DPYSL2 DRC8 DTX1 DTX3L DUSP22 DUSP5 DUSP6 DYNC1I1 DYNC2H1 DYRK3 E2F3 EEF1A2 EFHD1 EFNA5 EID2 ELK3 EMP3 ENPEP ENPP3 EPM2AIP1 ERCC8 ETHE1 EVI2A EVI2B EXTL2 F2RL3 FAM117B FAM161A FAM180B FAM194C FAM217B FAM221A FAM43A FAM9B FANCE FASTKD2 FBP2 FBXO43 FBXO44 FBXO5 FBXW10B FCRLB FDPS FDX1 FDXR FERMT2 FMOD FOLR2 FOXO4 FRAT2 FRG2B FSCN3 FZD1 GADD45A GBP1 GBP3 GBP7 GCSH GDF11 GMFG GMPS GNG11 GNG2 GNG4 GNGT2 GNL3L GNPTG GPC4 GPI GPM6A GPR160 GPR19 GPR63 GPSM2 GRB7 GRN GTF2A1 H1-1 H1-10 H2AC11 HACE1 HCK HDAC11 HDAC9 HDHD2 HDIP1 HELB HERC4 HES1 HEXIM1 HIVEP2 HIVEP3 HK2 HMGB2 HPD HSD17B13 HSD3B7 HSDL1 HTRA3 HYAL3 HYCC1 IER3IP1 IFI44 IFNGR1 IFNGR2 IFNW1 IFRD1 IFRD2 IKZF3 IL15 IL16 IL1B IL21R IL24 IL2RG IL40 ILDR1 INTS6L IRAG2 IRF2BP1 IRF4 ITGA4 ITGB1 JMJD1C JUN KBTBD2 KBTBD7 KCTD20 KIAA1549L KICS2 KIF21B KIF26B KIF3B KLF10 KLF2 KLHL20 KLHL5 KLRC1 KLRC2 KLRC3 KLRC4 KLRK1 KRTCAP2 KSR1 LAIR1 LASP1 LAX1 LCLAT1 LDLRAD3 LIMK1 LIMS1 LIPG LLGL2 LMF1 LMNB1 LMO2 LMO4 LMTK2 LPAR4 LPIN1 LRRC14B LRRC61 LRRFIP1 LRRN3 LSM3 LSM6 LY9 LYPD6B LYSMD3 MACROD2 MAD2L2 MAFB MAJIN MAN1A1 MAP2 MAP3K1 MAP3K8 MAP6D1 MAP7 MAPK8 MARCHF8 MARVELD2 MAT2B MCL1 MCM8 MDH2 MEAF6 MEX3C MFSD1 MMGT1 MND1 MORN3 MOSPD1 MPC1 MRPL24 MRPL4 MRPL42 MSRA MTMR12 MTMR6 MUC1 MX1 MYBPC2 MYC MYH9 MYORG MYPOP MZT1 N4BP2 NAA80 NAPEPLD NCOA7 NECTIN1 NEIL1 NEK7 NETO2 NFIB NFKBID NIPA2 NLK NLRP4 NMB NMRAL1 NOL4 NOXA1 NPHP3 NQO1 NR4A2 NRN1 NSDHL NSUN5 NUDT4 NUMBL NUP58 NYNRIN OAS1 OAT OR13A1 ORC5 OTUD1 OXER1 P2RX5 P2RY10 PAN3 PARL PARP11 PARP14 PARP15 PARP8 PARVG PATJ PBX3 PBXIP1 PCBD1 PCDH9 PCGF6 PCP4L1 PDCD2L PDE12 PDE4B PDE9A PEDS1 PELI2 PFDN4 PFKFB3 PFKL PGAM5 PGBD1 PGGHG PHACTR1 PHF19 PHTF2 PHYH PITPNC1 PKIG PKP4 PLA2G15 PLAA PLCH1 PLCXD2 PLEKHG4B PLEKHH3 PLXND1 PNP PNRC1 PODXL2 POGLUT3 POU2F1 PPARGC1B PPDPF PPIF PPP1R15A PPP1R26 PPP4R1 PPP4R3A PRAME PRDX5 PRKCA PRKCH PRR14L PRSS27 PSAT1 PSMD14 PTBP2 PTPN2 PUS7 PXMP2 QPRT R3HDM4 RABGAP1L RAD23A RAD54L RANGRF RASGRP2 RASL10A RASSF6 RBM47 RCAN2 RCSD1 RFLNB RGS20 RIN2 RIOX2 RIPK3 RIPOR2 RMI2 RNASEL RNF130 RNF2 RNFT2 RNH1 RP2 RPA2 RPIA RPL10A RPL12 RPL22L1 RPL36AL RTKN2 RTN3 RUNDC3B S100Z S1PR3 S1PR4 SAC3D1 SAMD9L SAMSN1 SATB2 SAXO5 SCAND1 SCCPDH SCG5 SCML2 SCML4 SEC61B SEM1 SEMA4F SERINC2 SETD1B SF3A1 SGK1 SIN3A SLA SLAMF6 SLC14A1 SLC14A2 SLC16A13 SLC25A24 SLC25A33 SLC2A8 SLC35D1 SLC38A2 SLC5A6 SLFN11 SLFN5 SLMAP SMAD7 SMARCB1 SMARCC1 SMPD2 SNAI1 SNAI2 SNRPB2 SNX12 SNX3 SNX9 SOX4 SOX8 SP100 SP4 SPATA17 SPEF2 SPIRE2 SPMIP4 SPMIP7 SPN SPON2 SPRY1 SPTBN1 SPTLC1 SPTLC3 SSB SSX2IP ST6GAL1 STAMBPL1 STARD9 STIL STMN3 STOX1 STOX2 STT3B SWAP70 SYNGR2 TAB2 TAF1 TAF3 TAGAP TAX1BP3 TBC1D2 TBCB TBX6 TCEAL8 TCF12 TCL1A TEAD3 TEC TENT4A TET3 TEX29 TFPI2 TG TGFBR1 TGFBR2 TGOLN2 THAP8 TICAM1 TIPIN TLNRD1 TLR9 TMEM134 TMEM156 TMEM33 TMEM65 TMEM97 TMPRSS15 TMSB10 TNFAIP8 TNS1 TOMM40L TP63 TPH1 TPM4 TRAM1 TREML2 TRIM16 TRIM34 TRIM6 TRIM6-TRIM34 TRIM69 TRPS1 TSC22D1 TSEN34 TSPAN13 TTC39C TTF1 TUBG1 TWF2 TXNDC16 UBAP1 UBB UBE2D3 UBE2M UBE2V1 UBE2Z UCHL1 UIMC1 ULBP3 UMODL1 UROS UTP14A UTRN VPREB3 WASF1 WDFY1 WDR62 WNK2 YBX1 YPEL3 ZBP1 ZBTB42 ZBTB7A ZC2HC1A ZC3HAV1L ZCCHC17 ZFP36 ZFP36L2 ZHX2 ZKSCAN3 ZKSCAN4 ZMIZ2 ZMYND11 ZNF184 ZNF215 ZNF24 ZNF26 ZNF358 ZNF367 ZNF436 ZNF442 ZNF445 ZNF485 ZNF521 ZNF569 ZNF608 ZNF706 ZNF76 ZNF800 ZNF837 ZNHIT6 ZNRF2 ZWINT
